Paper: PMC3629069
Source: Rummagene, which extracts columns of genes from supplementary tables. Genes are given as human symbols even where the study used another organism, and not in the table's order.

Column: ol-05-04-1211.pdf-2-Gene_name; ol-05-04-1211.nxml--Gene_name
Caption: of CHGA was positively associated with the methylation of PHOX2A (P=0.023; Fig. 2 and **Table VI**)  Correlations between the expression of pathological markers with gene methylation in stage I NSCLCMYF6SIX6RARBBCL2PHOX2ASOX1FOLX2
Genes (12): RARB ONECUT2 SOX1 PDGFRA ALX1 PITX2 SMPD3 BCL2 MYF6 PHOX2A SIX6 FOXL2

Column: ol-05-04-1211.pdf-5-Unnamed_0; ol-05-04-1211.nxml--Unnamed_0
Genes (6): SIX6 RARB PHOX2A MYF6 BCL2 SOX1
